Source: Rummagene, which extracts columns of genes from supplementary tables. Genes are given as human symbols even where the study used another organism, and not in the table's order.

Genes (15): KIR2DL1, KIR2DL2, KIR2DL3, KIR2DL4, KIR2DL5A, KIR2DL5B, KIR2DS1, KIR2DS2, KIR2DS3, KIR2DS4, KIR2DS5, KIR3DL1, KIR3DL2, KIR3DL3, KIR3DS1
Column: mjhid-14-1-e2022075.pdf-3-GENES_KIR_n

Paper: PMC9652005
